Paper: PMC10795005
Gene lists read by software from the paper's tables and supplementary files (Rummagene). Names were converted to human gene symbols, whatever the organism studied; row order is not kept.

Column: tnsci-2022-0331.nxml-Table_1-Gene
Genes (5): GPX4, FTH1, GAPDH, PTGS2, ACSL4
